Paper: PMC6782055
Gene lists read by software from the paper's tables and supplementary files (Rummagene). Names were converted to human gene symbols, whatever the organism studied; row order is not kept.

Column: v1.xml-Table_1-Cytokine; v1.xml-Table_2-Cytokine; v1.xml-Table_3-Cytokine
Genes (7): IL10 IL13 IL17A IL2 IL4 IL5 IL6
